Paper: PMC9737581
Gene lists read by software from the paper's tables and supplementary files (Rummagene). Names were converted to human gene symbols, whatever the organism studied; row order is not kept.

Column: cells-11-03904.nxml--Genes
Caption: the high-capacity cDNA reverse transcription kit (Applied Biosystems). RNA expression levels of specific genes (**Table 2**)  List of forward and reverse primers used for RT-qPCR analysesCDK1AlbuminUGT1A1UGT1A6UGT1A9UGT2B11UGT2B15GSTA2CYP1A2CYP2B6CYP2E1CYP2D6CYP3A4CK19GFPTBP
Genes (14): GSTA2, CYP2B6, CYP2D6, UGT1A9, UGT1A6, UGT2B15, KRT19, CYP2E1, UGT2B11, CYP3A4, CDK1, CYP1A2, TBP, UGT1A1
